Paper: PMC11468138
Source: Rummagene, which extracts columns of genes from supplementary tables. Genes are given as human symbols even where the study used another organism, and not in the table's order.

Column: 12917_2024_Article_4288.nxml-Table_2-Gene; 12917_2024_Article_4288.nxml-Table_3-Gene
Genes (16): CALB1 CAT FEZF1 GPX1 HMOX1 IL10 IL1B IL6 JAK2 LITAF MUC2 NCF4 NQO1 SELL SLC11A1 SOD1
